Gene lists read by software from the paper's tables and supplementary files (Rummagene). Names were converted to human gene symbols, whatever the organism studied; row order is not kept.

Genes (7): RPS29, FAU, RPS26, RPS25, RPS28, RPS27, RPS24
Column: ja3c02832_si_001.pdf-2-Unnamed_0
Caption: ja3c02832_si_001.pdf

Paper: PMC10273230
